Gene lists read by software from the paper's tables and supplementary files (Rummagene). Names were converted to human gene symbols, whatever the organism studied; row order is not kept.

Genes (469): GBP2, SLC26A9, MT2A, LILRA3, CTPS1, RCN1, CDA, EMP3, LGR4, PTPRO, PARM1, ARID5A, IL4I1, TMEM86A, CHAC1, KCNE3, GPAM, YPEL2, PRRX1, RAP2B, TMEM217, MAPKAPK2, APPL2, RHBDF2, EHMT2, UBALD2, RASGRP3, GAL3ST4, CCZ1, OLFM2, ORAI1, PRELID1, TOMM6, MAN2A2, EIF5AL1, OLFML3, MARF1, FBRS, ADM2, RGS18, ZFP36L2, P3H2, PFKFB2, CPXM1, PWWP2A, MAP2K3, NOB1, VASH1, EIF2S2, TCF7L1, OSGEPL1, SERPINB1, FSTL3, MYCL, ARHGAP12, FFAR4, USE1, DTX2, DOCK2, TOM1, KLHL24, NT5C, TAGLN3, PRIM2, TRMT9B, TBC1D30, GTPBP4, TM6SF1, STOML1, STON2, PPP1R18, UVRAG, IL1RN, SNAI3, BATF3, CRTC2, PSTPIP2, ABHD10, GRAMD4, SYNE1, LUC7L, ERLIN2, MAF, PRKACB, ALDH9A1, PLCL2, STARD13, KLRG1, IL17RA, MRPL52, IL18, SNN, UNKL, SYMPK, ATP10D, GAS7, ARL4D, RTN4R, ALOX15B, LRP1, PIK3IP1, FBXL6, CSTA, ADD3, NHLRC3, SFMBT2, ADAMTS14, GRINA, RELB, KANK1, GPR162, GLCCI1, PDCD5, RHOG, ITGA11, BZW2, CLEC4D, B3GNT7, CDK19, B4GALT5, RND3, DESI1, XPO7, CEBPD, SLC24A1, EIF1, ALDH1A1, DNMT1, SLC49A4, XYLT1, SLC3A2, ARHGEF6, MAFF, EEF2K, KMO, ASS1, ARHGEF3, FN1, OTULINL, QKI, MOSPD2, CPT1A, CYB5R2, CALCOCO1, JAML, BTG3, HGSNAT, LPAR2, IL1R1, ST3GAL4, C2CD2, GYS1, DOCK10, PFN1, GLCE, CCDC88C, EVI2B, SPICE1, NDRG1, CCSAP, MED30, GYPC, WDFY2, ZNF564, IPO4, ZNF335, HSPA1A, LDLRAD4, MMS22L, NOTCH3, TGFBR1, DENND4C, EEF1AKMT3, BLVRA, TSPAN2, DOCK11, ABLIM1, MBNL2, CCRL2, TDRKH, IL27RA, PLAC8, APCDD1, FPGS, SLC45A3, AHNAK2, PAQR8, OSBPL1A, COQ8A, REPS2, ZBTB4, ADM, GCLC, BRD3, CPT1B, SNX30, MBNL3, MRC1, MSH2, FBXL20, MAD2L2, TIGD2, CLIP4, RAP2A, CDK18, IL6, DAXX, NLRC4, SEMA6B, EIF1B, EMB, DDIAS, FGD4, HLA-F, RAB11FIP1, CCDC125, HLX, NFKBIB, SRI, LEPROTL1, SPRED1, PLCB1, CAMK2G, CEBPB, AFF1, CFLAR, ZFHX3, BID, RPS9, PGPEP1, OPHN1, DIPK2A, TIMP1, SEL1L2, SPN, ARL15, TMEM164, CLK3, HCAR3, PCYOX1, CREB3L2, MTUS1, CCDC112, RHOBTB2, SLAMF6, ABAT, XBP1, PPM1L, TGFBR2, TTC8, TBC1D5, HACD4, SLITRK4, PTGR3, ARHGAP18, EVI2A, LYRM4, TPCN1, INPP4A, RTL5, ZNF106, MT1E, MTHFD1L, ARHGAP35, SUFU, THRA, SLC22A23, MAP3K8, ARFRP1, LPAR6, THOC6, RBL2, DYRK3, RAD23A, JUNB, CGN, PDGFB, HES4, SPTBN1, ALDH3A2, RASL11A, PCMTD2, CCL22, BCAR1, ABCC5, ZNF331, DNAJB6, FJX1, VAV2, YBX3, TNFRSF21, ABHD15, CLEC4E, ZNF652, SNTB2, SAT1, CYB5A, TP53INP2, GPR183, CARD16, NAA16, MAPK11, CCDC59, IGFBP4, GTF2H4, BOP1, KIAA0586, TTC39A, TRADD, ALMS1, TENT5A, NXPE3, MAP1A, TOB1, TRPV4, S100A9, DUSP10, METTL1, ICAM4, CASP7, SLC46A1, FCGBP, RBM17, ZNF589, SLC5A3, MRPL14, MIS18BP1, SLC35G1, LRG1, GNA15, MRTFB, LBR, IDH1, MGAM, NINJ1, MANBA, ZNF513, TBC1D14, RPS7, CPOX, DDIT4L, IFNGR1, VASP, CARMIL1, SLFN11, CYP4V2, LGALS2, UTRN, ESYT2, MED15, FADS1, TNS1, LPCAT2, TUT1, IL15RA, BCL2A1, RTN2, SKI, CCL18, PRR16, AKAP6, KCNMB1, ACOD1, PCM1, GPR85, ME1, SH2D3A, CFB, BKGD, TMEM88, HIC1, RAB43, GSE1, SLCO4C1, E2F4, CCDC69, FOXRED2, CD84, AK8, RPIA, ALAD, OSBPL11, RNPS1, SLC22A1, CLASRP, ATOSA, PRMT1, PHLDA2, PLEK, ARC, SIGLEC15, PELI2, FAM8A1, RELA, ARAP3, IQSEC2, SLC25A28, TCAF1, TMEM120A, TEX2, ATP7A, KLF11, PRCP, RAB31, CERS4, SMIM14, SDC4, KIF20B, TK2, SLF2, RNASEL, GJB2, SMARCA2, FBXL19, EGR2, YPEL4, PKIG, KCNN4, SSTR2, ITPR1, DRC8, FLRT2, HLTF, ABCD3, TSHZ3, CCDC9B, COA1, TMEM87B, BEST1, TUT7, GNAI1, PRDM8, PBX4, DISC1, ZMYM3, MAP2K6, SEC61B, EIF5A, OPTN, SIPA1L2, RASSF4, PTPN22, RTL10, TRERF1, ATP2B4, FAM53B, GGA2, NOP16, CD70, CDK4, SLC36A1, GRAMD2B, RILPL2, TRIB3, R3HDM4, ANTXR2, MITF, CHIC2, FLOT1, IL15, MFSD2A, SLC39A8, TMEM170B, APBA1, ERCC4, CCDC28A, TUBB6, SLC4A5, LRWD1
Column: 41467_2019_12055_MOESM6_ESM.xlsx-Foglio1-NAPRT_exclusively_regulated_genes
Caption: Supplementary Data 2

Genes (71): C11orf96, CXCL13, PLAGL1, BST1, TRIP6, VPS45, RTKN, PLEKHM3, ANKMY2, PTPRJ, SFXN2, OMA1, MGME1, HTRA1, THYN1, C1orf162, DHRS3, TLR8, KCNAB2, CMTM6, GK, RPS6KA4, PNPLA7, DYNLT4, PAQR4, FAM43A, KLHL5, RTL8B, PTGS1, CCDC102B, PSD3, IL1RAP, ETNK2, ZC3H12D, PIK3AP1, AICDA, AMDHD1, HSBP1L1, IMPA2, SIDT2, ITGA3, URB1, NEK6, CAMK1, NRGN, ABCC4, SLC2A9, TUBA8, DNASE2B, NUPR1, MET, ROBO1, PLD1, DDX21, STX10, FKBP9, RDX, NES, BTBD19, SSBP2, CAPN5, NIPSNAP1, PRLR, KCNQ3, SLC44A2, PLPP3, MOB3B, H1-0, DMPK, REL, OTUB2
Column: 41467_2019_12055_MOESM7_ESM.xlsx-Foglio1-NAMPT_exclusively_regulated_genes
Caption: only 54.1% of modulated genes shared with rNAMPT (555/1026; Fig. 2a and Supplementary data 1–**3**)  Supplementary Data 3

Genes (553): PRAM1, SLCO5A1, TGFA, NUDT7, CHN2, SLCO2B1, SLC7A5, SPATA12, PDPN, SLC43A3, ITSN1, GFPT2, NCCRP1, PTGER4, GUCY1A1, RASL11B, CTDSPL, CD48, MICALL1, RHOQ, ADGRE2, FSD1L, TBC1D4, CD300LF, GPR132, IL36RN, PTGS2, DDIT4, CYP27B1, DRAM1, PTX3, ETV3L, SYNPO2, PFKFB3, VWF, SLC13A3, MIMS2, CATSPERB, SLC43A2, PLB1, ITGB8, JAK3, SIRPB2, TLR5, CYP7B1, ZBTB17, PDSS1, IL7, LILRB5, RAB11FIP4, TNFRSF18, IGSF8, WNT5A, NDP, FERMT2, SNAI1, NCAPH, MBOAT1, HIVEP2, LY9, VNN1, GPR137B, ITGA1, MYO1G, DSE, FPR1, NIPAL4, LILRB1, SLC41A2, PLAT, PPBP, FCAR, CGNL1, POLR3D, ACSS1, CD44, CXCL1, MSANTD3, MAML3, LYN, ALCAM, PIM1, ZNRF2, SOCS2, CCR7, UXS1, ZCCHC24, ADGRE1, PRPF3, CCL5, HVCN1, RAP1GAP2, CD82, MMP10, CPM, MMP14, SERPINE2, ARRDC3, FOSL2, NXN, AFAP1L1, MN1, CCL23, SLC29A1, MACC1, PTPN2, CSF3, NFKB2, HTR7, TARP, AK4, ELOVL7, SLCO4A1, HLA-DMB, ADA, EPHB2, TXN, SLC39A14, TLNRD1, FES, FLVCR2, TMEM37, VEGFA, PDE4B, AQP9, NOCT, ASAP2, DUSP8, USP12, TJP2, BAHCC1, MERTK, SMARCA1, SCN1B, OGFRL1, SLC9A9, DNAJB5, ACSL1, RFTN1, PAQR5, EMP1, EREG, RAP1B, ETS2, TICAM1, CAMK1G, TRIP10, FAM131B, CXCL8, SLC2A6, JAKMIP2, HIF1A, CCM2L, NFATC3, SH3PXD2B, DNASE2, RAP2C, STK17A, TANC1, FPR2, DOP1B, BMP1, LITAF, ADAM19, COL5A3, TMEM63B, CXCL6, ADORA2A, CHST13, SLAMF1, SDC3, TMCC2, FGD5, FAXDC2, EFNA5, MCOLN2, TSLP, CTHRC1, ACHE, MAOA, ANKH, SLC1A2, ALOX5, IL23A, PLK3, SRGN, CCL19, TNFAIP8, TNFSF15, NFKBIA, APBB1IP, SLC25A37, HS3ST3A1, CDYL, S100A12, CASZ1, B3GLCT, ABHD2, KYNU, CDC42EP2, MB21D2, MARCHF9, TIPE3, IL1B, ASNS, TMEM106A, DTX4, NECTIN2, STX11, PNRC1, BASP1, C1QTNF1, C1orf122, NPL, UPB1, MPZL1, LRP12, RHOBTB1, VCL, PVR, ANKRD37, CYRIA, LRRC4, SOCS1, VAV1, IL27, CYBRD1, PPP1R15A, LIMK2, INPP5D, LIF, TMEM237, BTG2, FUCA1, OLFML2B, CD274, IL1R2, KIAA0513, ATG4C, TRIM32, SOD2, CXCL2, CASP5, AMIGO1, RUNX1, RUNX2, LHFPL6, WDR91, STXBP1, ECE1, SERPINB7, MARCHF3, SFXN3, PDGFRA, DOK2, SLC46A3, BATF, MTARC1, CASP1, FCAMR, EFR3B, HS3ST2, LILRA5, CCL1, YRDC, TSPAN33, SLC2A1, SBNO2, PTPRF, NKX3-1, LAD1, SCARF1, UBASH3B, LILRA1, RUBCNL, BTG1, POU2F2, HHEX, RASGRP1, POLD1, RAPGEF2, PER3, MT1H, MAP1LC3A, PAK1, C11orf21, ATP8B1, PIM3, COL23A1, TXNRD3, SESN2, BCL3, TMEM132A, SERPINB9, DEF6, GNPDA1, RIMS3, SOCS3, MYO10, TRAF1, PTGIR, IL36G, PIM2, CDYL2, ACSL5, STK26, CFAP46, SUOX, JUP, FCHSD2, GAB2, COLEC12, ADORA3, CLDN1, SLC17A5, ZC3H12A, NEDD4L, PLAGL2, CCL20, LILRB2, CSF2, FOXO4, CAMK2A, OTUD1, MBP, SERPINB2, GALM, NISCH, P2RX4, NTN1, SRSF12, MARVELD1, TUBE1, CCDC170, RCBTB2, TTC7A, DHRS9, ARL8B, ELMO1, MYH11, CXCL3, LTA4H, TNIP1, TNFAIP2, C17orf58, EPOP, CCL3, TNFRSF4, MAMLD1, NOL4L, BCL2, SLC8A3, DGLUCY, BAALC, TRAF3IP2, JAK1, ANKRD33B, COXFA4L3, NAV2, SLAMF7, TBC1D9, FLI1, ACSL4, SLC37A2, APOO, RNF144B, TNFRSF11A, AKT3, MLLT6, MTHFD2, DBP, SLC7A2, NFKBIZ, TMT1A, GADD45B, ARID3A, DUSP1, GLB1L, HCAR2, ADAMTSL4, KDM6B, GRAMD1A, STAT3, MNDA, ZP3, EBI3, TNFRSF6B, HES1, ADRA2B, CHI3L2, GPR34, CHST2, CALHM1, TLN2, VNN2, SAMSN1, PPP3CC, WIPF3, FAM13A, CSF1, PPA1, MT1G, CD40, PDK3, MYO1B, RNF115, PECAM1, EHD1, TNFSF9, FCGR2A, BNIP3, PLXNA1, AMIGO2, SIK3, SOX4, ARHGAP26, EDN1, PTPN13, TNF, SLC11A2, A4GALT, FRMD3, PLCL1, IL7R, GPR155, RIPK2, B4GALT1, ATP2B1, SLC27A1, IL10, KLHDC8B, TMEM119, SNX29, AMPD3, NAMPT, ICAM1, CD101, PLA2G15, SH3PXD2A, DENND2B, LDLRAD3, NREP, CALM2, ST3GAL2, HEY1, TMEM117, PLXDC2, RHCG, RAB33A, BMP6, FAM20A, IER3, CCL15, ABTB2, TFPI2, CKB, SVIL, SLC2A3, RARRES1, HCK, NCK2, RGS14, STAT4, N4BP2L1, TMEM121B, SMS, SEMA4B, RASGRP4, NHSL2, FAM124A, WTAP, TMC8, HS3ST3B1, ASB13, GP1BA, ARHGAP24, UNC13A, MINDY3, VSIG4, TNFAIP3, NFKB1, IL12B, DUSP5, G0S2, IL19, ZNF462, IL1A, TNFRSF9, IRAK2, SGPP2, CXCL5, CCDC50, TRIB1, LSS, GUCY1B1, PSMA6, CCL4, LAMP3, RNF125, CORO2A, IER5, ANKRD1, MSC, MYLK3, SRC, FSCN1, TNIP2, TCHH, EHF, SNX2, SYNM, TGFBI, NLRP12, FOS, C16orf54, TLE1, MXD1, BIRC3, MARCKS, DNAAF1, PTPN1, SLC40A1, COL1A1, MMP7, CASP4, MXI1, CD180, HECW2, NCDN, PLAUR, PNPLA1, LAMB3, MT1HL1, MMP1, TNIP3, AKR1C2, CRACD, NIBAN1, JAG1, ICOSLG, PUM3, DMWD, TNFAIP6, DENND5A, TNFRSF1B, PANX1, KLC2, CD83, SYT1, VIM, TMEM144, INSIG2, CD80
Column: 41467_2019_12055_MOESM5_ESM.xlsx-Foglio1-NAPRT_NAMPT-commonly_regulated_genes
Caption: sequencing (RNA-seq), we found that rNAPRT exposure for 6 h modulated a total of **1**  Supplementary Data 1

Paper: PMC6739309
